Paper: PMC12521309
Gene lists read by software from the paper's tables and supplementary files (Rummagene). Names were converted to human gene symbols, whatever the organism studied; row order is not kept.

Column: 10802_2025_Article_1346.nxml-Table_3-Unnamed_0
Genes (5): EXTL3, MTR, NR6A1, PGRMC1, SLC22A12

Column: 10802_2025_Article_1346.nxml-Table_4-Unnamed_0
Genes (5): MTR, NR6A1, SLC22A12, SST, STATH
